Paper: PMC12113268
Gene lists read by software from the paper's tables and supplementary files (Rummagene). Names were converted to human gene symbols, whatever the organism studied; row order is not kept.

Column: elife-100601-fig5-figsupp1-data3.xlsx-b-Unnamed_0
Genes (14): WTAP, METTL14, VIRMA, RBM15B, ALKBH5, FTO, METTL3, YTHDC1, RBM15, YTHDF3, ZC3H13, YTHDF2, YTHDF1, CBLL1
